Paper: PMC13534441
Source: Rummagene, which extracts columns of genes from supplementary tables. Genes are given as human symbols even where the study used another organism, and not in the table's order.

Column: v1.xml-Table_2-RBP
Genes (9): HNRNPU, HNRNPUL2, HNRNPF, RBMX2, HNRNPA1, HNRNPAB, PUM2, HNRNPM, HNRNPUL1
